Paper: PMC10667508
Source: Rummagene, which extracts columns of genes from supplementary tables. Genes are given as human symbols even where the study used another organism, and not in the table's order.

Column: 41419_2023_6221_MOESM2_ESM.docx-2-Supplementary_Table_3_Primer_Sequences_Used_for_Real-Time_Quantitative_PCR_mouse_study
Caption: To evaluate the impact of graft SIRT**1**  Supplemental material clean version
Genes (8): IL18 XIAP NLRP3 MCL1 IL13 CXCL10 IL4 IL10
